Paper: PMC11944168
Gene lists read by software from the paper's tables and supplementary files (Rummagene). Names were converted to human gene symbols, whatever the organism studied; row order is not kept.

Column: metabolites-15-00162.nxml-Table_1-Gene_Name
Genes (20): KYAT1, SMOX, KYNU, IDO2, AANAT, ASMTL, IDO1, TPH1, TDO2, SRM, ARG1, ODC1, KYAT3, KMO, GOT2, SMS, SLC7A8, AADAT, SLC16A10, SLC7A5
